Paper: PMC11031578
Source: Rummagene, which extracts columns of genes from supplementary tables. Genes are given as human symbols even where the study used another organism, and not in the table's order.

Column: 41598_2024_Article_59471.nxml-Table_1-Primer_name
Genes (11): AKR1C3, BAX, BCL2, COL1A1, IL6, LIMK1, LIMK2, LPL, RHOA, ROCK1, ROCK2
